Paper: PMC8841693
Source: Rummagene, which extracts columns of genes from supplementary tables. Genes are given as human symbols even where the study used another organism, and not in the table's order.

Column: Table_1.DOCX-0-TF
Caption: more immune cells, and the differences were all statistically significant (all P < 0.05) (**Supplementary Table 2**)  Analysis of the relationship between PDEIRGs and immune cell infiltration  Click here for additional data file
Genes (15): FOXP2, GATA3, CBX7, FOXP3, SOX4, SOX17, MYH11, MAF, CBX3, LMNB1, KAT2B, MEIS1, STAT1, EOMES, PBX1

Column: Table_1.DOCX-0-immuneGene
Genes (23): STAT1, TPM2, CSRP1, PNOC, IFI30, PDGFRB, CXCL9, DES, AHNAK, GZMB, SLC22A17, RBP7, TAC1, FGF2, TUBB3, BST2, IFNG, TAP1, VIP, KCNH2, PTN, CCR1, AGTR1

Column: Table_6.XLSX-NEW-TF
Caption: Correlation and regulatory relationship between TF and genes in the prognostic model  Click here for additional data file
Genes (10): SOX4, SOX17, FOXP3, PBX1, EOMES, STAT1, MEIS1, FOXP2, MYH11, CBX7

Column: Table_6.XLSX-NEW-immuneGene
Caption: Correlation and regulatory relationship between TF and genes in the prognostic model  Click here for additional data file
Genes (6): RBP7, DES, TUBB3, CCR1, VIP, PNOC
